Gene lists read by software from the paper's tables and supplementary files (Rummagene). Names were converted to human gene symbols, whatever the organism studied; row order is not kept.

Genes (5): SLCO1B1, SLCO2B1, SLC22A7, SLCO1B3, SLC10A1
Column: pharmaceutics-13-01073.nxml--Unnamed_0
Caption: **Table 1**  Details from Figure 1MockOATP1B1OATP1B3OATP2B1OAT2OCT1OCT2NTCP

Paper: PMC8309083
